Paper: PMC6284734
Source: Rummagene, which extracts columns of genes from supplementary tables. Genes are given as human symbols even where the study used another organism, and not in the table's order.

Column: e00965-18.nxml--State
Caption: Mbp with an average G+C content of 47.3%. Detailed isolate information is outlined in **Table 1**  Demographic and genomic features of the isolatesCONEIAILNDFLTX
Genes (5): NDP CASP4 AQP1 ELANE FLT3LG
